Paper: PMC7927415
Gene lists read by software from the paper's tables and supplementary files (Rummagene). Names were converted to human gene symbols, whatever the organism studied; row order is not kept.

Column: 12943_2021_1340_MOESM20_ESM.xlsx-工作表1-Unnamed_7; 12943_2021_1340_MOESM20_ESM.xlsx-工作表1-Unnamed_20; 12943_2021_1340_MOESM20_ESM.xlsx-工作表1-Unnamed_21
Caption: mRNAs for degradation in cancers, such as, TNFR2, c-Myc and CEBPA in leukemia [26, 2**7**]  Additional file 20: Table S7. The list of 25 genes identified by integrating the RNA-sequencing and m6A-sequencing results
Genes (25): BMF, C1QTNF1, COL5A1, DIS3L, FEN1, GINS2, KCNK3, LEMD1, LY6K, MAFB, MICAL2, MOCS3, MYBL2, NOD1, PYCR3, SAPCD2, SEMA3C, SIRPD, SLC9A8, SNED1, TENM3, TRERF1, VPS18, ZDHHC14, ZNF124

Column: 12943_2021_1340_MOESM16_ESM.xlsx-工作表1-Unnamed_3
Caption: coupled with mass spectrometry analysis to identify the FBW7-interacting proteins in the FBW7-stably overexpressing SKOV**3**  Additional file 16: Table S3. The list of differentially identified proteins by the co-IP-mass spectrometry analysis
Genes (567): AARS1, AARS2, ABCD3, ABCF1, ABCF2, ACAD9, ACAT1, ACTL6A, AFG3L2, AHNAK, AIFM1, AIMP1, AKAP13, ALDH18A1, ALYREF, ANKHD1, ANKZF1, AP1G1, AP1M1, AP2B1, AP3D1, ARCN1, ARHGEF1, ARHGEF10, ARHGEF2, ARHGEF7, ARIH1, ASCC1, ASCC3, ASPH, ATP2A2, ATP5F1A, ATP5F1B, ATP5MG, ATP5PB, ATP5PD, ATP5PO, BAZ1B, BCKDK, BCLAF1, BECN1, C1orf35, C3, CAD, CALU, CANX, CARM1, CAVIN3, CBX8, CCDC137, CCDC47, CCDC86, CCT2, CCT3, CCT6A, CDC42BPB, CDK11A, CENPV, CEP170, CEP170B, CEP78, CFL1, CGGBP1, CHD1, CHD4, CHLSN, CHTOP, CKAP4, CLTA, CLTC, CNOT12, CNP, COLGALT1, COPA, COPB1, COPG1, COPZ1, COXFA4, CRIP2, CSNK2A2, CSNK2B, CSRP2, CTCF, CTNND1, CUL4B, CWF19L1, DAP3, DARS1, DDX1, DDX17, DDX21, DDX3X, DHRS2, DHX16, DHX30, DHX57, DHX9, DIDO1, DIMT1, DKC1, DNAJA1, DNAJA2, DNAJB6, DNAJC13, DNAJC9, DNM1L, DNMT1, DOCK7, DPM1, DRG1, DYNC1H1, DYRK1A, ECHDC1, EEA1, EEF1B2, EEF1D, EEF1E1, EEF1G, EEF2, EEFSEC, EFHD2, EHD2, EHMT2, EIF2AK2, EIF2AK4, EIF2B4, EIF2B5, EIF2S1, EIF2S2, EIF2S3, EIF3D, EIF4A1, EIF4E2, EIF5B, ELP3, EMD, ENDOG, ENO1, EPRS1, EPS8L2, ERAL1, ERBB2, EXOC3, EXOC4, EXOSC10, EXOSC3, EXOSC4, EXOSC6, FAF2, FAM120A, FAM120C, FAM167A, FAM91A1, FBL, FBXW7, FECH, FLG, FLNA, FMNL2, FMR1, FXR1, G3BP1, GALK1, GANAB, GAR1, GART, GCN1, GFPT1, GIGYF2, GIT1, GIT2, GLYR1, GNE, GNL3, GOLGA2, GOPC, GPATCH4, GTF2E2, GTF2F2, GTF2H2C, GTF3C1, GTF3C2, GTF3C3, GTF3C5, GTPBP4, H1-10, H1-5, H4C1, HACD3, HDGFL2, HDHD5, HDLBP, HELLS, HERC5, HMG20A, HNRNPA0, HNRNPA1, HNRNPA2B1, HNRNPA3, HNRNPC, HNRNPF, HNRNPH2, HNRNPL, HNRNPM, HNRNPUL1, HP1BP3, HSPA8, HSPG2, IARS1, IDH3B, IDH3G, IFI16, IGF2BP2, IGF2BP3, ILF2, ILK, IPO7, IPO9, JAK1, JUP, KANK2, KARS1, KAT7, KIF1C, KIF23, KMT2A, KNOP1, KPNA3, KTN1, LAMB3, LARP1, LBR, LDHA, LGALS7, LMNA, LOC102724023, LONP1, LPCAT1, LPP, LRCH3, LRPPRC, LRRC47, LSM14B, LTV1, LUC7L, LUC7L3, LUZP1, LYAR, MACF1, MAGT1, MAIP1, MAP4K4, MATR3, MBD1, MCM2, MCM6, MECOM, MFF, MOGS, MPRIP, MRE11, MRPL16, MRPL22, MRPL48, MRPS14, MRPS31, MRPS5, MRPS7, MRPS9, MRTO4, MSH6, MSN, MTCL1, MTDH, MTHFD1, MVP, MYBBP1A, MYH10, MYH14, MYH9, MYL12A, MYL6, MYL6B, MYO18A, MYO1B, MYO1E, NAMPT, NAP1L1, NAT10, NCAPG, NDUFA13, NEMF, NFKB2, NFX1, NFXL1, NIFK, NMT1, NOM1, NOP16, NOP56, NOP58, NPM1, NSRP1, NUCLEOLIN, NUMA1, NUP107, NUP93, OAS3, OTUB1, OTUD4, PAF1, PAPSS1, PAPSS2, PARVA, PC, PCBP1, PCK2, PDLIM7, PFKL, PFKP, PGAM5, PHF6, PHGDH, PHLDA1, PINX1, PKP1, PKP3, PLEC, PLEKHA7, PNPLA6, POF1B, POGZ, POLDIP3, POLR1A, POLR1C, POLR2A, POLR2H, POLR2L, POLRMT, PPIL4, PPP1CB, PPP2R1A, PRDX3, PRKAA1, PRKAG1, PRKDC, PRKRA, PRPF19, PRPF6, PRPF8, PSMA5, PSPC1, PTBP1, PTPMT1, PUF60, PUM1, PURA, PYCR1, PYCR2, PYCR3, PYGL, RACK1, RAD50, RAI14, RALGAPB, RAN, RARS1, RBBP7, RBM10, RBM14, RBM28, RBM39, RBMX, RCN1, RCN2, REPIN1, RFC1, RIC8A, RICTOR, RIOX1, RNF2, RNF213, RNF214, RPL10, RPL10A, RPL12, RPL13, RPL13A, RPL14, RPL15, RPL17, RPL18, RPL18A, RPL21, RPL22, RPL23A, RPL24, RPL26L1, RPL27, RPL28, RPL29, RPL3, RPL30, RPL31, RPL34, RPL35, RPL35A, RPL36, RPL37A, RPL38, RPL4, RPL7, RPL7A, RPL8, RPL9, RPLP1, RPLP2, RPS10, RPS11, RPS13, RPS14, RPS15, RPS15A, RPS16, RPS17, RPS18, RPS19, RPS2, RPS20, RPS23, RPS24, RPS25, RPS26, RPS27, RPS3A, RPS4X, RPS5, RPS6, RPS7, RPS8, RPS9, RRP1, RRP1B, RSL1D1, RSU1, RTCB, RUFY2, RUVBL1, RUVBL2, S100A8, SAE1, SAMHD1, SART1, SBF2, SBSN, SCAF11, SEC16A, SERPINH1, SF3B1, SF3B2, SF3B3, SF3B5, SFN, SFPQ, SGPL1, SKP1, SLC25A1, SLC25A11, SLC25A3, SLC25A5, SLX9, SMARCA1, SMARCA4, SMC1A, SMN2, SNRNP200, SNRPD1, SNRPD3, SNTB2, SPATS2L, SPECC1L, SRGAP1, SRP14, SRP72, SRPK1, SRPK2, SRRM1, SRSF10, SRSF2, SRSF4, SRSF5, SRSF7, SRSF9, SSR3, SSRP1, STAT1, STK3, STT3B, SUB1, SUCLA2, SUCLG1, SUGP2, SUPT16H, SYNCRIP, TAOK1, TBK1, TCF25, TCP1, TEFM, TES, TEX10, THAP11, THRAP3, TIMM44, TIMM50, TJP1, TMA16, TMPO, TOP1, TOP2A, TOP2B, TPM1, TPM2, TPM3, TRIM21, TRIM26, TRIM38, TRIM56, TRIP12, TRIP13, TRMT10C, TSC1, TSLIG3B, TSR1, TUBB4A, TUBB6, TUBG1, TUFM, TXNIP, U2AF1, U2AF2, UACA, UBC, UBR4, UBTF, UFL1, UHRF1, UHRF2, UNC45A, UPF1, UQCRC2, USP10, VPS16, WDR37, XPOT, YME1L1, YTHDF2, YWHAB, YWHAE, YWHAG, YWHAQ, YWHAZ, YY1, ZC3H14, ZC3H7A, ZNF346, ZNF598
